Paper: PMC5312386
Gene lists read by software from the paper's tables and supplementary files (Rummagene). Names were converted to human gene symbols, whatever the organism studied; row order is not kept.

Column: oncotarget-07-60310-s004.xlsx-Sheet1-Table_S6_ITR_DE_genes_used_to_generate_predictive_gene_signatures
Caption: regulated by their co-factor β-catenin according to the ITR analysis of the cell lines (**Supplementary Table S6**)
Genes (77): MYH3 EPHB2 SERPINE2 TCF7 HHEX FBLN2 KLF5 NRCAM LECT2 PLAU FOSL1 POU3F2 FOS TWIST1 PDE4B SPP1 VEGFA BIRC5 FOXC1 HESX1 SERPINE1 SGK1 BMP2 LEF1 CDH2 TSC22D1 CUX1 BGN ID2 SYNM MECOM VCAM1 COL4A2 PRSS35 DIXDC1 SOX2 MMP14 CCNA1 BAMBI ALCAM SOX4 MYC WNT6 LGR5 EPCAM OAT GADD45B BHLHE40 NCAM1 CCND1 SLC1A2 GREM1 EPHB4 CXXC4 C6 ENO2 GATA2 RUNX2 CACNA1G COL4A1 FZD7 VCAN WT1 SOX7 TERT PTCH2 NRG1 LBH TGFB3 EGFR ISL1 IGFBP5 DKK1 NOS2 EDN1 COL27A1 FN1

Column: oncotarget-07-60310-s002.xlsx-Parts_A_and_B-Table_S2_part_A_Differentially_expressed_genes_which_are_known_β-catenin_target_genes_and_contributed_to_the
Caption: compared with MYCN single copy cells, and in the MYCN overexpression time-course (Figure 3B, **Supplementary Table S2A, S2B**)
Genes (106): MYC CUX1 LGR5 SOX4 TNIK ID2 WNT6 VCAM1 JUN HHEX BGN EPCAM CXXC4 MSX2 TSC22D1 FBLN2 CYP7B1 LAMB1 CDH2 NKD1 MECOM CD44 DKK1 KCNIP4 FN1 SOX7 LBH RUNX2 SGK1 EDN1 GATA2 PRSS35 TWIST1 MYH3 CACNA1G YAP1 CCNA1 ALDH1A3 BHLHE40 C6 GLI1 NRCAM ENO2 SERPINE2 VEGFA SLC1A2 GAP43 LECT2 WNT3A GOLM2 GADD45G MMP14 FOSL1 MMP2 VCAN ALCAM COL4A2 TERT BMP7 AXIN2 TCF7 EGFR BAMBI CTNNB1 ISL1 SPP1 POU3F2 LEF1 WT1 NRG1 F2R KLF5 GADD45B BIRC5 PLAUR CCND1 DIXDC1 GREM1 CDKN1A EPHB2 EPHB4 IGFBP5 MTMR7 COL27A1 NOS2 SOX2 GJA1 SERPINE1 COL4A1 OAT NOTCH1 FOXC1 NUDT7 FOS FZD7 PTCH2 PMP22 BMP2 HESX1 PDE4B CTSF NCAM1 MITF FGF5 PLAU TGFB3

Column: oncotarget-07-60310-s002.xlsx-Parts_A_and_B-Unnamed_1
Caption: compared with MYCN single copy cells, and in the MYCN overexpression time-course (Figure 3B, **Supplementary Table S2A, S2B**)
Genes (105): FOS MECOM BAMBI MTMR7 FGF5 EPHB2 DIXDC1 ID2 GREM1 CDKN1A VCAM1 CCND1 COL27A1 CACNA1G NUDT7 ENO2 NCAM1 GJA1 AXIN2 GADD45G GLI1 LAMB1 COL4A1 NOTCH1 EPHB4 FN1 EPCAM FBLN2 GATA2 YAP1 GAP43 TERT GOLM2 CXXC4 NRG1 SGK1 PDE4B C6 BMP7 DKK1 BHLHE40 SYNM BGN CTSF SERPINE2 PMP22 OAT PLAUR EGFR VCAN GADD45B FZD7 SOX2 BIRC5 PLAU PRSS35 FOSL1 TSC22D1 CUX1 TCF7 POU3F2 CCNA1 SLC1A2 HHEX ISL1 KCNIP4 PTCH2 MSX2 CDH2 RUNX2 EDN1 JUN TNIK HESX1 SPP1 WT1 NOS2 F2R MYH3 LGR5 LECT2 ALDH1A3 TWIST1 LEF1 SERPINE1 FOXC1 NRCAM MMP14 KLF5 SOX4 SOX7 NKD1 CD44 MMP2 WNT6 MITF BMP2 MYC ALCAM COL4A2 CYP7B1 LBH IGFBP5 VEGFA TGFB3

Column: oncotarget-07-60310-s003.xlsx-Sheet1-Table_S3_Differentially_expressed_genes_which_are_known_Wnt3a_target_genes_and_contributed_to; oncotarget-07-60310-s003.xlsx-Sheet1-Unnamed_1
Caption: Wnt/β-catenin signalling was repressed in the MNA cells lines (Figure 3B, Supplementary Tables S2, **S3**)
Genes (85): BMP2 CLEC11A FZD1 TIMP3 CAMK4 PTH1R TUBB3 WNT5A GLI1 TNFRSF19 ATP1B1 IKZF2 MYC MT1X PPARG HAS2 EFNB1 SERPINB1 HAS3 MMP14 COL2A1 AXIN2 RHOU GPNMB PXYLP1 CD44 GADD45G THBS1 BGN SIM1 ACAN FABP4 RUNX2 LRRC17 PLD1 NGFR CCN1 DKK1 CCND1 GATA4 LGR5 TNC NEK6 TGFB3 IRS2 CACNA1G ALDH1A3 RFLNB EDN1 COL1A1 ADM2 TCF7 DKK2 NCAM1 EPAS1 TERT BCL2 SPRY1 NCALD LBH LEF1 ID1 TWIST1 NUMB TCF4 ZIC1 LRRC32 MAB21L1 TGFB2 CDH2 DCN ANGPT1 PMEPA1 ALPL FGF5 ADAMTS4 MITF CCN2 PRICKLE1 MEF2C SPARC VEGFA NOS2 KCTD12 TMEM158
